Paper: PMC11416238
Source: Rummagene, which extracts columns of genes from supplementary tables. Genes are given as human symbols even where the study used another organism, and not in the table's order.

Column: mmc5.docx-0-id
Genes (91): FMO5, F11, APOB, CPB2, SARDH, SERPINA1, PIPOX, AMDHD1, PON3, HJV, SLC38A3, LEPR, CPN2, CFHR2, ADH6, APOC1, PAH, ITIH4, ASGR2, MTTP, SLC2A2, AOX1, CYP2C9, F5, TFR2, AGMO, HGD, RBP4, SLC13A5, UPB1, SERPINC1, APOA5, F7, OTC, ADH1A, FGB, GYS2, AHSG, MAT1A, HPX, GCKR, APCS, APOA2, ITIH3, F13B, FGG, C8A, PROC, NR1I3, G6PC1, ITIH1, GLYCTK, PCK1, SLCO1B1, SERPINF2, MLXIPL, BAAT, AMBP, PLG, SERPIND1, ANGPTL3, ABCG5, VTN, AGXT, HAO1, MST1, APOH, F12, C5, A1CF, C8G, FGA, F2, CFHR1, GC, ARG1, CA5A, PLGLB2, APOM, AADAC, MASP2, SMLR1, ASGR1, KNG1, C8B, INSIG1, APOC3, C4BPB, ABCG8, SERPINA10, CCL16
